Paper: PMC6097459
Source: Rummagene, which extracts columns of genes from supplementary tables. Genes are given as human symbols even where the study used another organism, and not in the table's order.

Column: fnsyn-10-00027.nxml--Symbol
Caption: Table **1**  Top 40 proteins abundantly present in the dendritic phagocytic cup fractionGNAO1ATP1A3PSD3RPS15ASPTBN1SYT1H3F3ASEPT7RPL18RBMXHNRPDLMYO5AYWHAZDRG1AP2M1GNAQRPS14GNB2SFXN3ICAM5ACTR2MYEF2DDX3XSTXBP1KRT20EEF1GLAP3CASP4RPS16ADARALDOCKIF2AMAGED2GDF10GNAZCAMK2ACRMP1CAMK2BSYT5G3BP1
Genes (40): ACTR2, ADAR, ALDOC, AP2M1, ATP1A3, CAMK2A, CAMK2B, CASP4, CRMP1, DDX3X, DRG1, EEF1G, G3BP1, GDF10, GNAO1, GNAQ, GNAZ, GNB2, H3-3A, HNRNPDL, ICAM5, KIF2A, KRT20, LAP3, MAGED2, MYEF2, MYO5A, PSD3, RBMX, RPL18, RPS14, RPS15A, RPS16, SEPTIN7, SFXN3, SPTBN1, STXBP1, SYT1, SYT5, YWHAZ
